Paper: PMC11908262
Source: Rummagene, which extracts columns of genes from supplementary tables. Genes are given as human symbols even where the study used another organism, and not in the table's order.

Column: nihpp-2025.03.05.641710v1.nxml-Table_2-Genes
Genes (11): LAMC2, MGAT1, NKAIN2, OCA2, RBMS3, BNC2, MCM6, SERINC2, KLHL24, MTOR, LCT

Column: nihpp-2025.03.05.641710v1.nxml-Table_3-Genes
Genes (11): HLA-DRB5, NNT, RBMS3, HLA-DRB1, FOXP2, ROBO2, GRIK5, HEMGN, MTOR, APOL1, SYT1

Column: media-1.pdf-0-Gene
Genes (9): MOXD1, SMURF2, SLC22A23, CRIP1, MTOR, RBFOX2, LAMC2, FHIT, SDK1

Column: media-1.pdf-1-Gene
Genes (9): SEC31B, NANS, ROBO2, HIF1AN, TUBE1, LRRFIP1, NDUFB8, ITGAE, CATSPERG
